Paper: PMC11743764
Gene lists read by software from the paper's tables and supplementary files (Rummagene). Names were converted to human gene symbols, whatever the organism studied; row order is not kept.

Column: 41598_2024_Article_82190.nxml-Table_2-Symbol
Genes (13): TBC1D3, ZNF727, JUP, PDPR, DZIP3, GPR174, C1QTNF7, RGPD6, PDE3A, DUS4L-BCAP29, PYHIN1, TIGIT, PTCRA

Column: 41598_2024_Article_82190.nxml-Table_3-Upregulated_genes
Genes (18): IFIH1, RTP4, HERC6, PRLR, SLC12A1, OAS1, SIGLEC1, IFI44, EPSTI1, CMPK2, IFI44L, OAS2, IFIT3, RSAD2, XAF1, OAS3, IFI6, DDX60

Column: 41598_2024_Article_82190.nxml-Table_3-Downregulated_genes
Genes (16): ANO5, SPATS2L, LY6E, CCDC194, ZCCHC2, HERC5, IFI27, MX1, USP18, IFIT1, ISG15, PGAP1, FBXO39, PLSCR1, CTXN2, NKD1

Column: 41598_2024_Article_82190.nxml-Table_3-Unnamed_2
Genes (16): H4C12, TBX21, RAB33A, TOGARAM2, CLDND2, C19orf84, SGCD, FCRL6, COL6A2, CEP78, S1PR5, C1orf21, PCDH1, GLB1L2, DLG5, KLRC4

Column: 41598_2024_82190_MOESM2_ESM.csv--Supplementary_Data_2_Normalized_Counts; 41598_2024_82190_MOESM2_ESM.csv--Unnamed_28
Genes (217): TMEM123, MTHFD1L, TBX21, PNPT1, SERPING1, TDRD7, CENPT, EOMES, FST, CLDND2, BRCA2, FGFBP2, OTOF, ITPRIPL1, SAMD9L, PML, MYOM2, CEP78, CIMAP2, NCR1, NKD1, ZSCAN16, HERC5, PCDH1, SPTBN5, TRIM22, ABCB1, ADGRG1, ANO5, SYNE1, EPHB2, ATF3, FRMPD3, ISG15, RIGI, C19orf84, RAB11FIP5, S1PR3, GLMP, CD244, ATP2B4, H4C3, GZMB, MATK, IFIT3, DNAJC6, YPEL1, STARD9, MX1, PTPRM, CMTR1, HELZ2, VKORC1, TOGARAM2, HEMGN, ZNF664, SENP7, RAB3GAP1, ST13, CDAN1, SGCD, EIF2AK2, CXCL10, IFI44, CCDC89, KLRD1, C1orf162, NTN4, KIR2DL1, TSPYL5, IFI27, NMRAL1, FCRLB, IFIT1, DDX60, ADGRG5, PRF1, KLHDC7B, CYTH3, RBM43, OAS2, SLFN14, AGAP1, NAA40, SLC4A4, F2R, ORC3, C1orf21, OAS3, PTGFR, ZBP1, DLG5, KIAA1958, KIF22, NCALD, STX17, NMUR1, KIR3DL2, SYTL2, PPP2R2B, KRT77, GLB1L2, EPSTI1, MEI1, HOPX, EXOC3L1, RASSF1, CERCAM, FASLG, VARS2, RSAD2, CLSTN3, H4C12, NAA10, RNASE2, SLC12A1, TFDP2, IKZF4, BZW2, HSD17B12, IFIT2, IFI44L, MYO1D, SSTR3, HBQ1, CCL5, SMTNL1, SMAD7, LIM2, PLEKHF1, NPRL2, NMRK1, XAF1, AGRN, TSPOAP1, TGFBR3, ZCCHC2, MMP23B, TSPYL1, SLC30A4, HERC6, BFSP1, PLSCR1, NTNG2, SIGLEC6, SLC2A1, ENPP5, PGAP1, CYSLTR1, PRSS23, CTSW, PHLDB2, TSEN54, HOXA3, PARP12, RGS9, TM4SF19, IFITM5, HYOU1, MS4A4A, FBXO39, USP18, PDZD4, KLRC4, CTXN2, CMPK2, SLC36A4, TCF19, DHX58, OASL, GFI1, AMOT, LGALS3BP, CACNA2D2, FCRL6, GAB3, NKG7, CCL2, NT5C, USP28, SPATS2L, CCDC194, LAMP3, TCP11L1, LPAR1, MT2A, SLC1A7, IFIH1, CXorf58, LGR6, S1PR5, RAB33A, OTUD7B, IFI6, KIR2DL3, ZNF80, TRIM14, OAS1, MERTK, GSE1, MYBL1, RTP4, IRF7, ARL4A, IFIT5, PRLR, SAMD4A, CITED4, SIGLEC1, GPR15, GZMM, POFUT4, CLIC3, AUTS2, LY6E, CCDC157, COL6A2
